Paper: PMC3418553
Gene lists read by software from the paper's tables and supplementary files (Rummagene). Names were converted to human gene symbols, whatever the organism studied; row order is not kept.

Column: 1752-0509-6-68-S4.xls-additional_file_4-Unnamed_2
Caption: reported to be involved in tumorigenesis of CRC or other malignant tumors such as KLF**4**  Additional file 4Target mRNAs of up-regulated miRNAs  Click here for file
Genes (43): ANKRD12, ARHGAP24, ARHGAP42, CAMK2D, CBX7, CDC14A, CHP2, CNR1, CRTAM, DIRAS1, DOCK5, FOS, FOXN3, HECTD2, KLF12, KLF4, LPP, MAP2K4, MATN2, NBEA, PAFAH1B1, PALM, PDE5A, PER3, PJA2, PLCXD3, PTP4A1, RECK, RNF138, SFRP1, SFRP2, SIDT2, SNCA, ST3GAL5, STAB2, TACC1, TENT5A, THRB, TMEM100, TOX, XKR4, XKR6, ZFPM2

Column: 1752-0509-6-68-S3.xls-Sheet1-Unnamed_2
Caption: Pearson’s correlation analysis was applied to the **3**  Additional file 3Significantly anti-correlated miRNA-mRNA pairs  Click here for file
Genes (1005): ABCA5, ABCA6, ABCB1, ABCC1, ABCC2, ABHD3, ACAA2, ACADM, ACADS, ACADVL, ACAN, ACCS, ACOT1, ADAM28, ADAM33, ADAMDEC1, ADAP2, ADGRD1, ADGRG1, ADH1A, ADORA3, ADRB2, AEN, AGMAT, AGT, AHCY, AHCYL2, AHNAK, AIF1L, AKAP7, AKAP9, AKR1B10, AKR1C1, ALDH4A1, ALKAL2, AMN, AMPD1, ANAPC1, ANGPT2, ANGPTL1, ANGPTL6, ANGPTL7, ANKEF1, ANKRD12, ANKRD6, ANLN, ANO5, ANPEP, ANTXR2, ANXA3, ANXA9, AP5M1, APBB1IP, APLN, APPL2, AQP8, ARG2, ARHGAP15, ARHGAP24, ARHGAP25, ARHGAP42, ARHGAP44, ARHGAP8, ARHGEF39, ARID3A, ARMC10, ARRDC4, ARSL, ASB2, ASCL2, ASF1B, ASPM, ATAD2, ATAD5, ATIC, ATP1B2, ATP6V1C2, ATP6V1G2, AUNIP, B3GALT1, B3GALT4, B3GALT5, BACH2, BAX, BCAS1, BCHE, BCL2, BCL2L11, BEST2, BICD1, BIRC5, BLK, BLM, BMAL2, BMP3, BMP6, BRCA1, BRCA2, BRIX1, BTNL3, BTNL8, BYSL, C16orf89, C1QB, C1QTNF3, C1QTNF7, C1orf115, C1orf21, C2, C3orf70, C4BPB, C7, CA12, CAMK2D, CAPN13, CARD14, CASD1, CASQ1, CBX7, CCBE1, CCDC150, CCDC167, CCDC59, CCDC80, CCL14, CCL23, CCL26, CCL5, CCL7, CCNA2, CCNB1, CCND1, CCNF, CCNG2, CCNO, CCT4, CCT5, CD163L1, CD1C, CD209, CD247, CD302, CD3D, CD44, CD46, CD48, CD52, CD6, CD79A, CD79B, CD8A, CDC14A, CDC25A, CDC25B, CDC45, CDCA2, CDCA7, CDCA8, CDH11, CDHR5, CDK1, CDKL1, CDKN3, CEMIP, CENPA, CENPE, CENPF, CENPH, CENPN, CENPP, CENPQ, CENPW, CEP41, CEP55, CEP85L, CES2, CES3, CFAP263, CFD, CFH, CFHR3, CHAF1B, CHI3L1, CHP2, CHRDL1, CHRNA1, CHST5, CHTF18, CIBAR1, CILP, CIPC, CIT, CITED2, CKAP2, CKS1B, CKS2, CLCN2, CLDN1, CLEC10A, CLXN, CMA1, CNNM2, CNNM4, CNR1, CNRIP1, CNTN3, CNTN4, COL10A1, COL11A1, COL1A1, COL4A1, COL4A5, COL8A1, CPEB2, CPM, CPNE5, CPNE7, CPNE8, CR2, CRIP1, CRIPTO, CRLS1, CRTAM, CSE1L, CSF1R, CSRNP3, CTPS1, CTSG, CTSO, CTTNBP2, CXCL10, CXCL11, CXCL12, CXCL2, CXCL3, CXCL6, CXCL8, CYBRD1, CYP27B1, CYP4V2, CYTIP, DACT2, DAO, DBF4, DDIAS, DEFA6, DENND4A, DENND5B, DEPDC1, DGAT2, DGLUCY, DHRS1, DHRS11, DHRS2, DIAPH3, DIO2, DIRAS1, DIXDC1, DKC1, DLGAP5, DMRTA1, DNA2, DNAAF9, DNAH14, DNAJC2, DNMT3B, DOCK10, DOCK5, DOCK8, DONSON, DPEP1, DPEP2, DPF3, DPT, DPYD, DSCC1, DST, DTD1, DTL, DTYMK, DUSP14, DUSP26, DUSP8, E2F1, E2F6, E2F8, EARS2, EBNA1BP2, EBP, ECE2, ECM2, ECT2, EDN3, EFEMP1, EFNA5, EGFL6, EIF2S2, EIF3J, EIF5A2, ELOC, ELOVL5, EMC8, ENC1, ENDOD1, ENTPD3, ENTREP1, EPHB6, EPHX1, EPHX4, ERF, ERFE, ESCO2, ESM1, ETS2, ETV4, EXO1, EXOSC5, EXOSC7, F2RL2, FABP2, FABP4, FAM107A, FAM135B, FAM3B, FAM3D, FANCA, FANCD2, FANCI, FARP1, FAS, FBLN1, FBLN2, FBXO5, FGF18, FGFR2, FIRRM, FJX1, FKBP10, FLCN, FLI1, FLVCR2, FMO5, FNBP1, FOLR2, FOS, FOXM1, FOXN3, FPR1, FRZB, FUCA1, FUT1, FXYD3, GAB1, GABRE, GALNT12, GART, GASK1A, GFRA1, GFRA2, GGCT, GHR, GIMAP6, GIMAP7, GLDN, GMPS, GNA11, GNG7, GNL3, GNRHR, GOLT1A, GP9, GPA33, GPATCH4, GPC4, GPR34, GPT2, GRB14, GREM2, GRHL3, GRM8, GRPEL2, GSTM4, GTF2F2, GTF2IRD2, GUCA2B, GYG2, GZMB, HACD3, HACD4, HAND2, HAUS6, HCFC2, HCLS1, HDGF, HECTD2, HENMT1, HES5, HEYL, HHLA2, HIPK2, HJURP, HLA-DMA, HLA-DOA, HLA-DPA1, HLA-DPB1, HLA-DQA1, HLA-DQA2, HLA-DQB1, HLA-DRB1, HLA-DRB3, HLA-DRB5, HMGB1, HMGCS1, HMGCS2, HPGD, HPRT1, HROB, HS6ST2, HSD11B1, HSD11B2, HSD17B11, HSD17B7, HSPD1, HTRA3, ICAM1, ID2, IER5L, IFRD2, IGF1, IGF2BP1, IGFBP6, IGSF9, IKZF3, IL10RA, IL11RA, IL13RA2, IL1B, IL1R2, IL23A, IL2RG, IL6, IL6ST, IMPDH1, INHBA, INHBB, INSM1, INTS6L, IQCN, IRF4, ITGAL, ITGB7, ITK, ITM2A, ITPR1, JAG2, JCHAIN, JUN, JUND, KCNG1, KCNJ15, KCNK3, KCNMA1, KCTD1, KIAA0408, KIAA0513, KIAA1549, KIAA1958, KICS2, KIF11, KIF13B, KIF18A, KIF20A, KIF2C, KIT, KITLG, KLB, KLF12, KLF15, KLF4, KLF6, KLHDC1, KLHL6, KLK1, KLK12, KLRC1, KLRC2, KNL1, KNTC1, KPNA2, KRT18, KRT23, KRT24, KRT6B, KRT80, LAGE3, LAMA1, LAT, LCK, LDHD, LIG1, LIPC, LIPG, LOC728392, LOXL2, LPAR1, LPP, LRCH3, LRP8, LRRC20, LRRC36, LRRC3B, LRRC75A, LSM5, LSP1, LTC4S, LTK, LUZP2, LY9, MACC1, MAGOHB, MAN1C1, MAOB, MAP2K4, MAP7D2, MAPK4, MATN2, MBNL3, MCEMP1, MCM10, MCM3, MCM4, MCM6, MCM7, MCM8, MCTS1, MDFIC, MEIS1, MET, METTL1, MEX3A, MFAP2, MFAP5, MKKS, MLXIPL, MMP1, MMP11, MMP28, MMP3, MMP7, MMS22L, MND1, MOCOS, MOGAT2, MPEG1, MPPE1, MRGBP, MROH7, MRPL17, MRPL42, MRPS12, MRPS17, MRPS23, MS4A12, MS4A6A, MSH2, MSH6, MSX2, MT1B, MT1G, MT1X, MTAP, MTERF3, MTHFD1L, MTHFD2, MTM1, MUC2, MUSTN1, MXI1, MYBL2, MYC, MYH11, MYLK, MYOM1, N4BP2L1, NAA38, NAAA, NAMPT, NAP1L1, NAP1L2, NBEA, NBPF14, NCAPG2, NCBP2, NCF1, NDC80, NDN, NDRG4, NEBL, NEK2, NEK6, NEURL1, NEUROD1, NFE2L3, NHP2, NIBAN1, NIP7, NIT2, NKD2, NKRF, NLGN4Y, NLRP2, NOC3L, NOLC1, NONO, NOP56, NOX4, NPY, NR3C1, NSG2, NTMT1, NUDCD1, NUFIP1, NUP210, NUP37, NXPE2, OBI1, OLFM4, OSBPL1A, OSBPL3, OTOP2, P2RX1, P2RY8, P4HA3, PACC1, PADI2, PAFAH1B1, PAG1, PAICS, PALM, PAPSS2, PAQR4, PAQR8, PARPBP, PBLD, PBX1, PCDH19, PCK1, PCNA, PCOLCE2, PDCD2L, PDCD4, PDCD5, PDE1A, PDE5A, PDE6B, PDK2, PDK4, PDPN, PDXK, PDZD8, PDZK1, PER1, PER3, PFDN2, PFDN4, PFDN6, PGAM5, PGC, PGM1, PGR, PHLDA1, PHYKPL, PI16, PIGW, PIGZ, PIMREG, PINK1, PJA2, PKMYT1, PKNOX2, PLAAT2, PLAAT3, PLAAT4, PLAT, PLAU, PLCD1, PLCL2, PLCXD3, PLK1, PLPP1, PLPP4, PLSCR4, PLXNA1, PMEPA1, PNMA2, PNPT1, POC1A, POGLUT2, POLE2, POLQ, POLR1G, POLR3H, POP1, PPARGC1A, PPAT, PPM1A, PPM1H, PPP2R2B, PRC1, PRELP, PRIM1, PRIM2, PRKCB, PROX1, PRPS1L1, PRRT2, PSMA2, PSMA7, PSPH, PTCHD1, PTGDR2, PTGIS, PTP4A1, PTPN3, PTPRH, PTPRR, PTTG2, PUS1, PXYLP1, PYCR1, PYCR3, RAB37, RAB3B, RAD18, RAD51AP1, RAD54B, RADIL, RAN, RANBP1, RANBP17, RASSF4, RAVER2, RCAN2, RCN1, RCSD1, RDH5, RECK, RFC2, RFC3, RFT1, RGMA, RGS16, RGS9, RHBDL2, RIMKLA, RIPPLY3, RLIG1, RLN2, RMDN2, RNASE1, RNASEH2A, RNF112, RNF138, RNF152, RNFT2, ROR1, RORB, RPF2, RPL27A, RPP40, RPS2, RRM1, RRP1, RRP15, RRP9, RTEL1, RTN1, RUBCNL, RUMY4, RUNX1, S100A12, SACK1D, SALL2, SAMD9, SCD, SCLY, SCML1, SCN4B, SCN9A, SCNN1B, SCUBE2, SDCBP2, SECTM1, SELENBP1, SEMA3E, SEMA6A, SEMA6D, SERPINH1, SET, SETBP1, SFRP1, SFRP2, SFRP4, SFTA2, SGCE, SGK1, SGSM1, SHCBP1, SHE, SHMT2, SIAE, SIDT1, SIDT2, SIGLEC1, SKA1, SKA3, SLAIN1, SLC12A2, SLC13A3, SLC16A9, SLC17A4, SLC19A1, SLC1A1, SLC22A23, SLC22A5, SLC25A15, SLC25A23, SLC26A2, SLC30A4, SLC30A6, SLC34A1, SLC5A6, SLC60A1, SLC6A4, SLC6A6, SLC7A1, SLC7A5, SLC7A6, SLC9A9, SLCO4A1, SLIT3, SMAD7, SMC4, SMPDL3A, SNCA, SNRPB, SNRPB2, SNRPF, SNRPN, SNTB1, SOD2, SOX10, SOX4, SOX6, SOX9, SP5, SPARC, SPARCL1, SPATA17, SPATA33, SPC25, SPECC1L, SPIB, SPIN4, SPINK2, SPNS2, SPP1, SRCAP, SRXN1, SSB, SSBP2, SSTR2, ST3GAL5, STAB1, STAB2, STARD9, STK17B, STMN1, STMN2, STRIP2, SULT1A1, SULT1A2, SULT1A4, SULT2B1, SUV39H2, SYAP1, SYNGR1, SYTL2, TACC1, TAMM41, TBC1D16, TBKBP1, TCF19, TCF21, TCF7L1, TCFL5, TCL1A, TENT5A, TENT5C, TESC, TESK2, TEX11, TF, TFEC, TG, THBS2, THRB, TICRR, TIMELESS, TINCR, TIPIN, TK1, TKT, TLR3, TLX2, TMCC3, TMEM100, TMEM130, TMEM132A, TMEM140, TMEM171, TMEM182, TMEM220, TMEM59, TMEM61, TMEM97, TMPRSS13, TMPRSS3, TMT1A, TNFRSF12A, TNFSF10, TNFSF12, TNS4, TOP1MT, TOX, TP53TG3, TPD52L2, TPX2, TRAF3IP3, TRAIP, TREM1, TRIM59, TRIP13, TRMT6, TROAP, TRPM6, TSC22D3, TSPAN3, TTC7A, TTR, TXLNG, UBD, UBE2S, UBE2T, UGDH, UGGT1, UGT1A6, UGT2A3, UGT2B11, UNC5C, UNC5CL, UNC93A, URB1, USP34, UTP18, UTP25, UTP4, VEGFD, VIPR1, VMA21, VPREB3, VSIG4, VSNL1, VWC2, WDHD1, WDR3, WDR4, WDR7, WDR90, WNT2, WNT3, WNT5A, XKR4, XKR6, XRCC2, YDJC, YPEL5, YTHDF1, ZAP70, ZBTB9, ZC3HAV1L, ZEB2, ZFPM2, ZFYVE28, ZMYND12, ZNF280D, ZNF518B, ZNF540, ZNF655, ZNF671, ZNF695, ZNRF3, ZSCAN18, ZWILCH, ZWINT

Column: 1752-0509-6-68-S2.xls-additional_file_2-Unnamed_1
Caption: (Agilent). After between-array normalization performed by Linear Models for Microarray Data (R-package Limma) [30], **2**  Additional file 2Differentially expressed mRNA in CRC tissues  Click here for file
Genes (1913): ABCA5, ABCA6, ABCA8, ABCA9, ABCB1, ABCB6, ABCC1, ABCC2, ABCE1, ABCG2, ABHD3, ABI3BP, ACAA2, ACADM, ACADS, ACADVL, ACAN, ACAP1, ACAT1, ACCS, ACOT1, ACOT2, ACSL6, ACVRL1, ADAM12, ADAM28, ADAM33, ADAMDEC1, ADAMTS4, ADAMTS6, ADAMTS9, ADAMTSL1, ADAMTSL3, ADAP2, ADCY9, ADGRB3, ADGRD1, ADGRG1, ADGRL3, ADH1A, ADH1B, ADH1C, ADHFE1, ADK, ADORA3, ADRB2, AEN, AGMAT, AGO2, AGT, AHCY, AHCYL2, AHNAK, AIF1L, AJUBA, AKAP19, AKAP7, AKAP9, AKR1B1, AKR1B10, AKR1C1, ALDH1B1, ALDH4A1, ALKAL1, ALKAL2, ALPI, AMN, AMPD1, AMPH, AMT, ANAPC1, ANGPT1, ANGPT2, ANGPTL1, ANGPTL6, ANGPTL7, ANK3, ANKEF1, ANKRD12, ANKRD22, ANKRD33B, ANLN, ANO5, ANPEP, ANTXR2, ANXA3, ANXA9, AOC3, AP1S2, AP5M1, APBB1IP, APCDD1L, APLN, APMAP, APOBEC3C, APOBEC3F, APOBR, APPL2, AQP8, AQP9, ARG2, ARHGAP11A, ARHGAP15, ARHGAP20, ARHGAP25, ARHGAP42, ARHGAP44, ARHGAP9, ARHGEF39, ARHGEF6, ARID3A, ARMC10, ARMCX1, ARRDC4, ARSL, ASAH1, ASB2, ASB9, ASCL2, ASF1B, ASGR1, ASIC1, ASPA, ASPM, ATAD2, ATAD5, ATCAY, ATIC, ATL1, ATOH8, ATOSA, ATP11A, ATP1A2, ATP1B2, ATP2A3, ATP6V1C2, ATP6V1G2, AUNIP, AURKA, AXIN2, AZGP1, B3GALT1, B3GALT4, B3GALT5, B3GALT6, B3GNT7, BACH2, BAX, BCAN, BCAR3, BCAS1, BCHE, BCL2, BCL2L11, BCL2L12, BCO2, BEGAIN, BEND5, BEST2, BEX1, BFSP1, BFSP2, BHLHE41, BICD1, BID, BIRC5, BLK, BLM, BMAL2, BMP2, BMP3, BMP5, BMP6, BMX, BOP1, BORA, BRCA1, BRCA2, BRINP3, BRIX1, BTBD16, BTNL3, BTNL8, BUB1, BUB1B, BYSL, C14orf132, C16orf89, C1QA, C1QB, C1QC, C1QTNF3, C1QTNF7, C1orf115, C1orf21, C2, C2orf15, C2orf72, C3orf70, C4BPB, C7, CA1, CA12, CA2, CA4, CA7, CA9, CACNB1, CADPS, CALM1, CAMK2D, CAMK2N1, CAND2, CAPN13, CAPN6, CARD14, CASD1, CASQ1, CBFA2T3, CBLN2, CBX3, CBX7, CBY2, CCBE1, CCDC150, CCDC167, CCDC34, CCDC59, CCDC68, CCDC69, CCDC80, CCDC85A, CCDC9B, CCL14, CCL19, CCL21, CCL23, CCL26, CCL5, CCL7, CCN4, CCN5, CCNA2, CCNB1, CCNB2, CCND1, CCNDBP1, CCNE1, CCNF, CCNG2, CCNO, CCR2, CCT2, CCT4, CCT5, CCT6A, CD163L1, CD177, CD19, CD1C, CD2, CD209, CD247, CD27, CD302, CD36, CD37, CD3D, CD44, CD46, CD48, CD52, CD53, CD6, CD74, CD79A, CD79B, CD8A, CD96, CDC14A, CDC20, CDC25A, CDC25B, CDC25C, CDC45, CDC6, CDCA2, CDCA3, CDCA4, CDCA5, CDCA7, CDCA8, CDH11, CDH24, CDH3, CDHR5, CDIP1, CDK1, CDK4, CDKL1, CDKL2, CDKN2B, CDKN3, CDRT4, CDT1, CEACAM7, CELF6, CEMIP, CENPA, CENPE, CENPF, CENPH, CENPL, CENPM, CENPN, CENPP, CENPQ, CENPU, CENPW, CEP41, CEP55, CEP72, CEP85L, CES2, CES3, CFAP263, CFAP92, CFB, CFD, CFH, CFHR3, CFI, CGREF1, CHAF1B, CHEK1, CHEK2, CHGA, CHGB, CHI3L1, CHODL, CHP2, CHRDL1, CHRNA1, CHRNA3, CHRNA5, CHRNA7, CHST5, CHST6, CHTF18, CHURC1, CIBAR1, CIDEB, CILP, CIP2A, CIPC, CIT, CITED2, CKAP2, CKAP2L, CKB, CKS1B, CKS2, CLCA1, CLCA4, CLCN2, CLDN1, CLDN14, CLDN23, CLDN5, CLEC10A, CLEC3B, CLEC4E, CLIC5, CLIP4, CLMN, CLN8, CLU, CLXN, CMA1, CMBL, CMSS1, CMTM8, CNGA3, CNIH3, CNKSR3, CNNM2, CNNM4, CNR1, CNR2, CNRIP1, CNTN2, CNTN3, CNTN4, COG8, COL10A1, COL11A1, COL12A1, COL14A1, COL1A1, COL1A2, COL4A1, COL4A5, COL4A6, COL5A2, COL7A1, COL8A1, COLEC12, CORO2B, COX6B2, CP, CPAMD8, CPEB1, CPEB2, CPEB3, CPLX3, CPM, CPNE5, CPNE7, CPNE8, CPT2, CR2, CRACD, CRIP1, CRIPTO, CRIPTO3, CRLS1, CRTAM, CRYBA2, CSE1L, CSF1R, CSF2, CSRNP3, CST1, CST2, CTHRC1, CTNND2, CTPS1, CTSD, CTSG, CTSO, CTSS, CTSV, CTTNBP2, CXCL1, CXCL10, CXCL11, CXCL12, CXCL2, CXCL3, CXCL5, CXCL6, CXCL8, CYBRD1, CYLD, CYP27B1, CYP4V2, CYTIP, DAAM2, DACT2, DAO, DAPK1, DBF4, DBF4B, DCAF13, DCLK1, DCN, DCUN1D5, DDIAS, DDX17, DDX21, DDX3Y, DDX60, DEFA6, DEFB4A, DENND4A, DENND5B, DEPDC1, DGAT2, DGKA, DGLUCY, DHCR7, DHODH, DHRS1, DHRS11, DHRS2, DIAPH3, DIO2, DIRAS1, DISP2, DIXDC1, DKC1, DLG2, DLGAP5, DMRTA1, DMRTC1, DMXL2, DNA2, DNAAF9, DNAH14, DNAI4, DNAJC2, DNAJC9, DNASE1L3, DNMT3B, DOCK10, DOCK5, DOCK8, DONSON, DPEP1, DPEP2, DPF3, DPM1, DPT, DPYD, DQX1, DSCC1, DSN1, DST, DTD1, DTL, DTX3, DTYMK, DUSP1, DUSP14, DUSP26, DUSP8, E2F1, E2F3, E2F6, E2F7, E2F8, EARS2, EBF1, EBNA1BP2, EBP, EBPL, ECE2, ECI2, ECM2, ECRG4, ECT2, EDIL3, EDN2, EDN3, EEF1E1, EEF2KMT, EFCAB11, EFEMP1, EFNA5, EGFL6, EIF1AX, EIF1AY, EIF2S2, EIF3J, EIF5A2, ELOC, ELOVL5, EMC8, EME1, ENC1, ENDOD1, ENPP2, ENTPD3, ENTPD5, ENTPD8, ENTREP1, EPB41L3, EPHA3, EPHA4, EPHB2, EPHB3, EPHB6, EPHX1, EPHX2, EPHX4, ERCC6L, ERF, ESCO2, ESM1, ESPL1, ETFDH, ETHE1, ETS2, ETV4, EVA1A, EVI2B, EVL, EXO1, EXOSC3, EXOSC5, EXOSC7, EXOSC8, EXPH5, EZH2, F12, F13A1, F2R, F2RL2, FABP2, FABP4, FABP6, FADS1, FAIM2, FAM107A, FAM111B, FAM117A, FAM135B, FAM151A, FAM241B, FAM3B, FAM3D, FAM81A, FAM86B2, FANCA, FANCB, FANCD2, FANCI, FAP, FARP1, FAS, FBL, FBLN1, FBLN2, FBXO32, FBXO5, FCER1A, FCGR3A, FCGR3B, FCRL2, FCRLA, FEN1, FERMT1, FGF18, FGF9, FGFR2, FGL2, FHL1, FIGNL1, FIRRM, FJX1, FKBP10, FLCN, FLI1, FLVCR1, FLVCR2, FMO4, FMO5, FNBP1, FNDC1, FNIP2, FOLR2, FOS, FOXF1, FOXF2, FOXM1, FOXN3, FOXQ1, FPR1, FRAS1, FRZB, FUCA1, FUT1, FXYD1, FXYD3, GAB1, GABBR1, GABRE, GAD1, GALNT12, GALNT16, GALNT6, GAP43, GAPT, GARIN5A, GART, GAS7, GASK1A, GBA3, GCG, GCLM, GCSAM, GDPD2, GEMIN6, GFI1, GFRA1, GFRA2, GFRA3, GGCT, GGH, GGTA1, GHR, GIMAP5, GIMAP6, GIMAP7, GINS1, GINS2, GINS3, GINS4, GJC3, GLA, GLDN, GLP2R, GLTP, GLYATL1, GMPS, GNA11, GNAO1, GNB1L, GNG7, GNL3, GNRHR, GOLT1A, GP9, GPA33, GPATCH4, GPC4, GPCPD1, GPER1, GPNMB, GPR157, GPR171, GPR18, GPR183, GPR34, GPRASP1, GPSM2, GPT2, GPX3, GPX8, GRAMD2B, GRB14, GREM2, GRHL3, GRIK3, GRM8, GRPEL2, GSN, GSTM2, GSTM4, GSTM5, GTF2F2, GTF2IRD1, GTF3A, GTPBP4, GTSE1, GUCA2A, GUCA2B, GYG2, GZMA, GZMB, H2AX, HACD3, HACD4, HAND2, HASPIN, HAUS6, HAUS7, HBA1, HBA2, HCAR3, HCFC2, HCLS1, HCST, HDGF, HEATR1, HECTD2, HELLS, HENMT1, HES5, HEYL, HHLA2, HIF3A, HIGD1A, HILPDA, HIPK2, HIRA, HJURP, HKDC1, HLA-DMA, HLA-DOA, HLA-DPA1, HLA-DPB1, HLA-DQA1, HLA-DQA2, HLA-DQB1, HLA-DQB2, HLA-DRA, HLA-DRB1, HLA-DRB3, HLA-DRB4, HLA-DRB5, HMGB1, HMGB3, HMGCS1, HMGCS2, HMMR, HOMER1, HOXA13, HOXD1, HOXD3, HPGD, HPGDS, HPRT1, HRCT1, HROB, HS6ST2, HSD11B1, HSD11B2, HSD17B11, HSD17B2, HSD17B7, HSPD1, HSPE1, HSPH1, HTR3A, HTRA3, HVCN1, HYAL3, IARS1, ICAM1, ID2, IER5L, IFFO1, IFRD2, IFT56, IGF1, IGF2BP1, IGFBP2, IGFBP6, IGSF9, IKZF1, IKZF3, IL10RA, IL11RA, IL13RA2, IL16, IL1B, IL1R2, IL20RA, IL23A, IL24, IL2RG, IL6, IL6R, IL6ST, IMPDH1, INA, INCENP, INHBA, INHBB, INSL5, INSM1, INTS6L, IPO5, IQCN, IQGAP2, IRAG2, IRF4, ISX, ITGA2, ITGAL, ITGB7, ITGBL1, ITK, ITM2A, ITPKA, ITPR1, IZUMO2, JAG2, JAM2, JCHAIN, JUN, JUND, KAT2B, KCNE2, KCNE3, KCNG1, KCNJ14, KCNJ15, KCNK10, KCNK3, KCNMA1, KCTD1, KDM6B, KHK, KIAA0408, KIAA0513, KIAA1549, KIAA1958, KICS2, KIF11, KIF13B, KIF14, KIF15, KIF18A, KIF18B, KIF20A, KIF20B, KIF23, KIF26B, KIF2C, KIF4A, KIF9, KIFC1, KIT, KITLG, KLB, KLF12, KLF15, KLF4, KLF6, KLF9, KLHDC1, KLHL6, KLK1, KLK12, KLRB1, KLRC1, KLRC2, KLRC3, KLRC4, KLRG1, KLRK1, KNL1, KNSTRN, KNTC1, KPNA2, KRT18, KRT20, KRT222, KRT23, KRT24, KRT6B, KRT80, LAG3, LAGE3, LAIR2, LAMA1, LAPTM4B, LARGE1, LAT, LCK, LDHD, LEPR, LGALS2, LGI1, LGMN, LGR5, LIFR, LIG1, LILRB5, LIPC, LIPG, LIX1L, LMBR1, LMNB1, LMNB2, LMO3, LOC389831, LOC728392, LONRF2, LOXL2, LPAR1, LPP, LRATD1, LRATD2, LRCH2, LRP8, LRRC1, LRRC19, LRRC20, LRRC36, LRRC3B, LRRC75A, LRRC8E, LRRN2, LRRTM1, LSM14B, LSM5, LSP1, LTBP4, LTC4S, LTK, LUZP2, LY86, LY9, LYAR, LYVE1, LZTS1, MACC1, MAD2L1, MAF, MAGOHB, MAL, MALL, MALT1, MAMDC2, MAN1C1, MAOA, MAOB, MAP2K4, MAP3K20, MAP4K1, MAP7D2, MAPK4, MAPRE2, MATN2, MBNL1, MBNL3, MCEMP1, MCM10, MCM2, MCM3, MCM4, MCM6, MCM7, MCM8, MCOLN2, MCTS1, MDFIC, MDGA1, MEIS1, MELK, MEP1A, MEST, MET, METTL1, MEX3A, MFAP2, MFAP4, MFAP5, MGLL, MGME1, MGP, MICAL2, MICU3, MIMS2, MIPEP, MKKS, MLXIPL, MMP1, MMP10, MMP11, MMP28, MMP3, MMP7, MMRN1, MMS22L, MND1, MOCOS, MOGAT2, MORC4, MPC1, MPEG1, MPPE1, MRC1, MRGBP, MROH7, MRPL17, MRPL3, MRPL42, MRPL50, MRPS12, MRPS17, MRPS23, MS4A12, MS4A2, MS4A4A, MS4A6A, MSH2, MSH6, MSX1, MSX2, MT1A, MT1B, MT1E, MT1F, MT1G, MT1H, MT1M, MT1X, MTAP, MTERF3, MTFR2, MTHFD1L, MTHFD2, MTM1, MUC12, MUC2, MUC4, MUSTN1, MXD1, MXI1, MYBL2, MYC, MYH11, MYLK, MYO15B, MYO1A, MYOC, MYOM1, MYOT, MZT1, N4BP2L1, NAA20, NAA25, NAA38, NAA50, NAAA, NAALADL1, NAIP, NAMPT, NANOG, NANOS3, NANP, NAP1L1, NAP1L2, NAP1L3, NBEA, NBPF14, NCAPD2, NCAPG, NCAPG2, NCAPH, NCBP2, NCF1, NCOA7, NCR1, NDC1, NDC80, NDN, NDRG2, NDRG4, NEBL, NEDD4L, NEGR1, NEK2, NEK6, NELFCD, NEURL1, NEUROD1, NFE2L3, NHERF4, NHP2, NIBAN1, NIBAN3, NIFK, NIP7, NIT2, NKD1, NKD2, NKRF, NLGN4Y, NLRC3, NLRP2, NMB, NME1, NMUR1, NOC3L, NOLC1, NONO, NOP2, NOP56, NOP58, NOX4, NPM1, NPM3, NPRL3, NPY, NR2C2AP, NR3C1, NR3C2, NRAP, NSG2, NT5E, NTMT1, NTN1, NTRK3, NUCLEOLIN, NUDCD1, NUDT1, NUDT10, NUF2, NUFIP1, NUP155, NUP210, NUP37, NUSAP1, NXPE1, NXPE2, NXPE4, NXT1, OBI1, OGN, OIP5, OLA1, OLFM4, OLFML3, ORC1, ORC6, OSBPL1A, OSBPL3, OSBPL6, OSM, OTOP2, OTX1, OXTR, P2RX1, P2RY1, P2RY10, P2RY14, P2RY8, P4HA3, PA2G4, PABIR2, PACC1, PACSIN1, PADI2, PAFAH1B1, PAFAH1B3, PAG1, PAICS, PALM, PAMR1, PAPSS2, PAQR4, PAQR8, PARM1, PARPBP, PBK, PBLD, PBX1, PCDH17, PCDH19, PCDH7, PCDH9, PCK1, PCLAF, PCNA, PCOLCE2, PCSK2, PCSK5, PCSK9, PDCD11, PDCD2L, PDCD4, PDCD5, PDE1A, PDE2A, PDE4D, PDE5A, PDE6A, PDE6B, PDE9A, PDGFD, PDGFRA, PDK2, PDK4, PDPN, PDXK, PDZD8, PDZK1, PDZRN3, PEG10, PEG3, PELI2, PER1, PER3, PERP, PEX26, PF4, PFDN2, PFDN4, PFDN6, PGAM5, PGC, PGM1, PGR, PHF19, PHLDA1, PHLPP2, PHYKPL, PI16, PIANP, PID1, PIGW, PIGZ, PIK3CD, PIMREG, PINK1, PIP5K1B, PIR, PITX2, PJA2, PKHD1L1, PKIB, PKMYT1, PKNOX2, PLA2G10, PLA2G5, PLAAT2, PLAAT3, PLAAT4, PLAC9, PLAGL2, PLAT, PLAU, PLCB4, PLCD1, PLCD3, PLCE1, PLCG2, PLCL2, PLCXD3, PLD1, PLEKHG4, PLEKHH2, PLEKHS1, PLK1, PLK4, PLP1, PLPP1, PLPP3, PLPP4, PLSCR4, PLXNA1, PLXNA2, PMEPA1, PMFBP1, PNMA1, PNMA2, PNO1, PNPLA7, PNPT1, POC1A, POFUT1, POGLUT2, POLA1, POLD2, POLE2, POLQ, POLR1B, POLR1F, POLR1G, POLR2K, POLR3H, POLR3K, POMP, POP1, PPA1, PPARGC1A, PPAT, PPIL1, PPM1A, PPM1H, PPP2R2B, PPP2R3A, PPP3CB, PPRC1, PRC1, PRDM16, PRDX4, PRDX6, PRELID3A, PRELP, PRICKLE1, PRIM1, PRIM2, PRKACB, PRKAR2B, PRKCB, PRKDC, PROSER1, PROX1, PRPF19, PRPH, PRPS1L1, PRPS2, PRR11, PRR7, PRRT2, PRSS33, PSAT1, PSD3, PSMA2, PSMA7, PSMG1, PSPH, PTBP3, PTCHD1, PTGDR, PTGDR2, PTGER4, PTGIS, PTGR3, PTN, PTP4A1, PTP4A3, PTPN3, PTPRCAP, PTPRH, PTPRR, PTTG1, PTTG2, PUM3, PUS1, PUS7, PVRIG, PXMP4, PXYLP1, PYCR1, PYCR3, PYY, RAB36, RAB37, RAB3B, RAB5IF, RAB6B, RAB7B, RACGAP1, RAD18, RAD51, RAD51AP1, RAD54B, RAD54L, RADIL, RAE1, RAN, RANBP1, RANBP17, RAPGEFL1, RASAL3, RASGRP2, RASSF4, RAVER2, RBL1, RBM24, RBMS3, RCAN2, RCC1, RCN1, RCSD1, RDH5, RECK, RECQL4, RELL1, RERGL, RFC2, RFC3, RFC4, RFT1, RGL1, RGMA, RGS11, RGS16, RGS9, RHBDL2, RHEX, RIC3, RILP, RIMKLA, RIOK3, RIPK2, RIPPLY3, RLIG1, RLN2, RMDN2, RNASE1, RNASE6, RNASEH2A, RNF112, RNF114, RNF125, RNF138, RNF152, RNF183, RNF43, RNFT2, ROBO3, ROR1, RORB, RPA3, RPF2, RPGRIP1L, RPIA, RPL27A, RPP25, RPP40, RPS2, RRAD, RRM1, RRM2, RRP1, RRP15, RRP9, RRS1, RSPH14, RSPO3, RTEL1, RTKN2, RTN1, RUBCNL, RUMY4, RUNDC3B, RUNX1, RUVBL1, S100A11, S100A12, S100A2, S100A8, S100A9, SACK1D, SALL2, SALL4, SAMD9, SAPCD2, SARAF, SATB1, SCARA3, SCARA5, SCD, SCG2, SCGN, SCIN, SCML1, SCN2B, SCN3A, SCN4B, SCN7A, SCN9A, SCNN1B, SCUBE2, SDCBP2, SECTM1, SEL1L, SELENBP1, SEMA3B, SEMA3D, SEMA3E, SEMA6A, SEMA6D, SERPINH1, SET, SETBP1, SF3B3, SFMBT2, SFRP1, SFRP2, SFRP4, SFTA2, SGCE, SGK1, SGO1, SGO2, SGPP1, SGSM1, SH3BGRL, SHCBP1, SHE, SHISA2, SHISA3, SHMT2, SHROOM4, SIAE, SIDT1, SIDT2, SIGLEC1, SIGLEC8, SKA1, SKA2, SKA3, SLAIN1, SLAMF1, SLAMF7, SLC12A2, SLC13A3, SLC16A9, SLC17A4, SLC19A1, SLC1A1, SLC22A23, SLC22A3, SLC22A5, SLC25A15, SLC25A23, SLC26A2, SLC26A3, SLC2A8, SLC30A10, SLC30A4, SLC30A6, SLC34A1, SLC37A2, SLC4A4, SLC5A6, SLC60A1, SLC6A20, SLC6A4, SLC6A6, SLC6A8, SLC7A1, SLC7A5, SLC7A6, SLC9A2, SLC9A9, SLCO2A1, SLCO4A1, SLIT3, SLITRK6, SMAD7, SMAD9, SMC2, SMC4, SMIM14, SMPD1, SMPD3, SMPDL3A, SNCA, SNRPB, SNRPB2, SNRPD2, SNRPE, SNRPF, SNRPG, SNRPN, SNTB1, SNTG2, SNX5, SOD2, SORCS1, SORD, SOX10, SOX4, SOX6, SOX9, SP5, SPAG5, SPARC, SPARCL1, SPATA17, SPATA33, SPC25, SPECC1L, SPIB, SPIN4, SPINK2, SPNS2, SPOCD1, SPON1, SPON2, SPP1, SPPL2A, SQLE, SRI, SRPK1, SRPRB, SRPX, SRPX2, SRXN1, SSB, SSBP1, SSBP2, SSPN, SST, SSTR1, SSTR2, ST3GAL4, ST3GAL5, ST6GALNAC6, STAB1, STAB2, STARD9, STBD1, STC2, STK17B, STK32B, STMN1, STMN2, STMN4, STOX2, STRA6, STRAP, STRIP2, STYK1, SULF1, SULT1A1, SULT1A2, SULT1A4, SULT2B1, SUV39H2, SYAP1, SYNE1, SYNE3, SYNGR1, SYNPO2, SYT17, SYTL2, SYTL4, TACC1, TACSTD2, TAF15, TAF5L, TAFA2, TARP, TAT, TBC1D10C, TBC1D16, TBKBP1, TBX10, TCEA3, TCF19, TCF21, TCF7L1, TCFL5, TCL1A, TCN2, TCOF1, TDP2, TDRD10, TEAD4, TEDC2, TENT5A, TENT5C, TESC, TESK2, TEX11, TEX30, TF, TFEC, TFPI2, TG, TGFBI, TGIF1, TGM2, THBS2, THRB, TICRR, TIMELESS, TIMM13, TIMM8A, TIMP1, TINCR, TIPIN, TK1, TKT, TLR3, TLR7, TLX2, TMCC3, TMEM100, TMEM130, TMEM132A, TMEM140, TMEM158, TMEM171, TMEM182, TMEM220, TMEM25, TMEM47, TMEM59, TMEM61, TMEM80, TMEM97, TMPO, TMPRSS13, TMPRSS3, TMSB15A, TMT1A, TNFAIP6, TNFRSF12A, TNFRSF6B, TNFSF10, TNFSF12, TNNI3, TNS4, TNXB, TOM1L2, TOMM34, TOMM40, TOMM5, TONSL, TOP1MT, TOP2A, TOX, TOX2, TP53INP1, TP53INP2, TP53RK, TP53TG3, TPD52L2, TPO, TPSAB1, TPX2, TRAF3IP3, TRAF5, TRAIP, TRAK1, TRANK1, TREM1, TRIB3, TRIM22, TRIM59, TRIP13, TRMT6, TROAP, TRPM6, TSC22D3, TSHZ1, TSPAN3, TSPAN7, TSPYL5, TTC22, TTC7A, TTK, TTLL6, TTR, TUB, TUBB2B, TUBB3, TXLNG, TXNIP, UBD, UBE2C, UBE2N, UBE2S, UBE2T, UCHL3, UGDH, UGGT1, UGP2, UGT1A6, UGT1A8, UGT2A3, UGT2B11, UHRF1, ULBP2, UMPS, UNC5C, UNC5CL, UNC93A, UQCC6, URB1, URB2, USP34, USP51, UTP18, UTP20, UTP25, UTP4, VEGFD, VILL, VIP, VIPR1, VIT, VMA21, VPREB3, VSIG2, VSIG4, VSIR, VSNL1, VSTM2A, VWC2, WDFY4, WDHD1, WDR12, WDR3, WDR4, WDR43, WDR5, WDR7, WDR90, WFDC10B, WNT2, WNT3, WNT5A, WSCD1, XKR4, XKR6, XKRX, XPO4, XPO5, XPOT, YDJC, YPEL4, YPEL5, YTHDF1, ZAP70, ZBTB16, ZBTB9, ZEB2, ZFPM2, ZFYVE28, ZMYND12, ZNF135, ZNF175, ZNF239, ZNF280C, ZNF280D, ZNF304, ZNF343, ZNF469, ZNF518B, ZNF536, ZNF540, ZNF575, ZNF655, ZNF671, ZNF695, ZNRF3, ZSCAN18, ZWILCH, ZWINT, ZZEF1

Column: 1752-0509-6-68.nxml--Unnamed_5
Caption: found significantly enriched. Using a cutoff of FDR < 0.05, the Wnt signaling pathway (hsa043**1**)  Wnt signaling pathway was enriched by the miRNA targetsgenesWNT5ASFRP1SFRP2CAMK2DCHP2
Genes (5): CAMK2D, CHP2, SFRP1, SFRP2, WNT5A

Column: 1752-0509-6-68-S5.xls-additional_file_5-Unnamed_2
Caption: (Additional file 3: Table S1) were obtained by two criteria: Pearson’s correlation less than -0.**5**  Additional file 5Target mRNAs of down-regulated miRNAs  Click here for file
Genes (15): ABCC1, AEN, ANGPT2, ARID3A, CDC25A, ESCO2, ETS2, KIAA1549, LRP8, MEX3A, PMEPA1, SCD, SLC12A2, TPD52L2, WNT5A
